Source: Rummagene, which extracts columns of genes from supplementary tables. Genes are given as human symbols even where the study used another organism, and not in the table's order.

Genes (5): GSG1L CFAP92 WBP2NL SPATA16 MAP9
Column: 41398_2019_Article_564.nxml--Gene
Caption: the temporal (inferior) horns of the lateral ventricles (THLV) and the T allele of rs1**2**  Genome-Wide Significant and Suggestive Association resultsNRXN1SPATA16MAP9GSG1LintergenicKIAA1257WBP2NL

Paper: PMC6748921
